Gene lists read by software from the paper's tables and supplementary files (Rummagene). Names were converted to human gene symbols, whatever the organism studied; row order is not kept.

Genes (22): COX6B1, FARS2, FOXRED1, MRPS34, MT-ATP6, MT-ND1, MT-ND3, MT-ND5, MTFMT, NDUFAF1, NDUFAF2, NDUFAF4, NDUFB10, NDUFB3, NDUFS2, NDUFS6, PET100, SDHAF1, SURF1, TIMMDC1, UQCC2, UQCRC2
Column: 13073_2025_1467_MOESM1_ESM.xlsx-VC_validation_cohort-Unnamed_3; 13073_2025_1467_MOESM3_ESM.xlsx-Enzymology_RCE_for_VC-Unnamed_2

Genes (14): DMAC1, FOXRED1, NDUFA8, NDUFAF1, NDUFAF2, NDUFAF4, NDUFB10, NDUFB3, NDUFC1, NDUFS2, NDUFS6, SURF1, TIMMDC1, UQCRC2
Column: 13073_2025_1467_MOESM1_ESM.xlsx-KC_knockout_cohort-Unnamed_3

Genes (11): ATAD3A, CCDC47, COQ2, COQ9, HIBCH, MT-ATP6, NDUFA10, NDUFA13, NDUFAF6, NDUFS8, QRSL1
Column: 13073_2025_1467_MOESM1_ESM.xlsx-UDP_undiagnosed_cohort-Unnamed_2

Genes (21): COX6B1, FARS2, FOXRED1, MRPS34, MT-ATP6, MT-ND1, MT-ND3, MT-ND5, MTFMT, NDUFAF1, NDUFAF2, NDUFAF4, NDUFB10, NDUFB3, NDUFS2, NDUFS6, PET100, SDHAF1, TIMMDC1, UQCC2, UQCRC2
Column: 13073_2025_1467_MOESM3_ESM.xlsx-RCE_RCA_comparison-Unnamed_1; 13073_2025_1467_MOESM3_ESM.xlsx-RCE_RCA_comparison-Unnamed_5

Paper: PMC12096736
